Source: Rummagene, which extracts columns of genes from supplementary tables. Genes are given as human symbols even where the study used another organism, and not in the table's order.

Genes (15): AOPEP ARB2A ARL10 BCORL1 CLCN5 DNMT3A FADS1 JMJD1C LPIN1 MAP3K3 PMP22 PNMA5 PRG2 PYROXD2 SHANK3
Column: 1755-8794-2-35.nxml--Gene
Caption: minimum requirement of three up to more than 1400 reads (see Tables 2 and **3**)  Annotation of the miRNA candidates-ARL10C10orf33JMJD1CDNMT3AFADS1CLCN5PATA13C5orf21ONPEPPNMA5AK091396MAP3K3PMP22PRG2LPIN1SHANK3BCORL1

Paper: PMC2702338
